Gene lists read by software from the paper's tables and supplementary files (Rummagene). Names were converted to human gene symbols, whatever the organism studied; row order is not kept.

Genes (6): CD19, EGFR, GPRC5D, PMEL, TNFRSF17, VEGFA
Column: bt-32-6-708.nxml-Table_3-Target_1

Paper: PMC11535297
